Paper: PMC8144210
Source: Rummagene, which extracts columns of genes from supplementary tables. Genes are given as human symbols even where the study used another organism, and not in the table's order.

Column: 41419_2021_3814_MOESM1_ESM.docx-2-Gene
Caption: correlation was found between PEPT1 expression levels and gender, age, TNM stage, location (Fig. **S1A–D**)  Appendix A. Supplementary figures and Supplementary tables
Genes (14): SLC15A1 GAPDH PPIB HDAC6 HDAC4 HDAC8 HDAC7 HDAC1 HDAC3 HDAC10 DNMT1 HDAC5 HDAC2 HDAC9
